Gene lists read by software from the paper's tables and supplementary files (Rummagene). Names were converted to human gene symbols, whatever the organism studied; row order is not kept.

Genes (340): A2ML1 ACAA2 ACACA ACAD11 ACBD3 ACOT9 ACP1 ACTA2 ACTBL2 ACTC1 ACTG1 ACTL7A ACTR2 ADRM1 AHSA1 AIFM1 AIP ALDOA ALOX12B ANKMY2 ANKRD13A ANXA2 APOD APOL2 ARAF ARF3 ARF4 ARFIP1 ARL1 ARL5A ASAH1 ATP1A1 ATP2A1 ATP2A2 ATP5F1A ATP5F1B ATP5F1C AZGP1 BAG2 BAG3 BAG4 BAG5 BAG6 BLMH BUB3 C5orf15 CACYBP CAMK2D CAND1 CAPN1 CAPZB CAT CCDC146 CCT2 CCT3 CCT4 CCT5 CCT6A CCT6B CCT7 CCT8 CDC37 CDIPT CDSN CKAP4 CLNS1A CLU CNIH4 COA7 COL1A1 CPA4 CPNE3 CPT1A CPVL CSE1L CTPS1 CTSZ DCTN2 DDB1 DDX21 DDX5 DEK DHX9 DMBT1 DNAJA1 DNAJA2 DNAJA3 DNAJB1 DNAJB11 DNAJB12 DNAJB2 DNAJB4 DNAJB6 DNAJC7 DPM1 ECM1 EEF1A1 EEF1G EEF2 EIF2S3B EIF3D EIF4A2 EMD ENO1 FABP5 FAF1 FIGNL1 FKBP5 FKBP8 GALK1 GAPDH GET4 GGCT GNAI1 GNAI2 GNAI3 GNB2 GPX8 H1-1 H1-2 H2AC12 H4C1 HACD3 HAL HAT1 HAX1 HERC4 HMGA1 HNRNPA2B1 HNRNPH2 HNRNPK HNRNPM HNRNPR HNRNPU HPRT1 HSD17B10 HSP90AA1 HSP90AB1 HSP90B1 HSPA1B HSPA1L HSPA2 HSPA4 HSPA4L HSPA5 HSPA8 HSPA9 HSPB1 HSPB8 HSPBP1 HSPD1 HSPH1 IDE IGF2BP1 IMPA2 IMPDH2 ISYNA1 JCHAIN KHSRP KPNB1 LDHA LDHB LMNA LPCAT1 LRPPRC LTF LYZ MAGED1 MAT2A MCCC1 MCCC2 MCM3 MCM5 MCM7 MCMBP MMP14 MRPS31 MTHFD2 MYH10 MYH9 NAP1L1 NDUFS3 NME3 NPEPPS NPM1 NTPCR NUDC OTUB1 OTULIN PAF1 PARK7 PC PCBP1 PCBP2 PCCA PCCB PCNA PDK3 PGRMC1 PGRMC2 PHB2 PHGDH PIH1D1 PIP PKM PLD5 PLS1 PLS3 PNP POF1B POLD1 PPM1G PPP2CA PPP2R1A PPP2R2A PPP3CB PPP5C PPP6R1 PPP6R3 PRAF2 PRDX1 PRDX2 PRDX3 PRDX4 PRSS2 PRSS3 PSMA4 PSMA5 PSMA6 PSMA7 PSMB2 PSMB5 PSMC1 PSMC2 PSMC3 PSMC6 PSMD1 PSMD11 PSMD2 PSMD3 PSMD4 PTGES3 PTPN1 RAB13 RAB14 RAB18 RBM39 RBMX RHOT1 RNH1 RPL11 RPL12 RPL14 RPL18 RPL22 RPL23 RPL27A RPL31 RPL7 RPL8 RPL9 RPN1 RPS10 RPS13 RPS14 RPS16 RPS18 RPS25 RPS26 RPS27 RPS3 RPS4X RPS4Y2 RPS7 RUVBL1 RUVBL2 SEC22B SEC61A1 SERPINB6 SGTA SKP1 SLC1A5 SLC25A3 SLC25A5 SLC25A6 SLC3A2 SLC7A5 SMAD9 SMYD4 SOD1 SPAG1 SRPRB SSR3 SSR4 ST13 STIP1 STUB1 SYNCRIP TARDBP TARS1 TBC1D15 TBR1 TCOF1 TCP1 THOC2 THTPA TIMM50 TMEM165 TMEM33 TMPO TMX3 TOMM34 TRAP1 TRIM32 TRIP13 TTC1 TTC4 TUBA1C TUBB TUBB2B TUBB4B TUBB6 TUFM TXN UBA52 UBXN1 UCHL5 UGDH UNC45A USP19 VCL VDAC2 VIM VTN XPO1 XPOT YWHAE YWHAQ YWHAZ ZNG1A
Column: mmc1.xlsx-PLD5_Experiment_2-Gene_Symbol
Caption: Supplemental Table S1Complete peptide identification list for human PLDs and PA-based MS experiments

Genes (738): AAAS AAGAB AAR2 AARS2 ABCC1 ABCD1 ABCD3 ABHD12 ACACA ACAD10 ACAD9 ACAT1 ACBD3 ACOT8 ACOT9 ACP1 ACSL1 ACSL3 ACSL5 ACTA2 ACTG1 ACTR1A ACTR2 ADAMTS2 AFG3L2 AGK AGPAT1 AGPS AHSA1 AIFM1 AIP AK6 AKAP8L ALDH18A1 ALDH1B1 ALDH1L2 ALDH2 ALDH3A2 ALG1 ANXA2 AP1B1 APBB1 APRT ARAF ARCN1 ARF3 ARF4 ARL1 ARL10 ARL5A ARMC6 ARSA ASNS ASPH ATAD1 ATAD3A ATP13A1 ATP1A1 ATP2A1 ATP2A2 ATP2B4 ATP2C1 ATP5F1A ATP5F1B ATP5F1C ATP5MF ATP6V1A ATP6V1H ATXN10 B4GAT1 BAG3 BAG5 BBS7 BCCIP BLMH BMP8B BOLA2 BRAT1 BRI3BP BSG BTAF1 BUB1B BZW2 C1QBP C6orf120 CACYBP CAD CALR CAND1 CAND2 CANX CAPZA1 CAPZB CCDC47 CCS CCT2 CCT3 CCT4 CCT5 CCT6A CCT7 CCT8 CD109 CDC45 CDIPT CDK4 CDK5 CDK5RAP3 CDKAL1 CFAP58 CFL1 CHCHD3 CHID1 CHP1 CHPF CHPF2 CIP2A CKAP4 CLGN CLPTM1L CLSTN1 CLU CNDP2 CNIH4 CNP COCH COL14A1 COL6A1 COMMD3 COMT COPA COPB1 COPB2 COPE COPG1 COPG2 COQ8A COXFA4 CPNE1 CPSF3 CPT1A CPVL CSE1L CSGALNACT2 CTPS1 CTSZ CYB5D2 CYC1 CYRIB DARS2 DCTN2 DDB1 DDOST DDX17 DDX39A DDX5 DENND11 DFFA DGKE DHCR24 DHCR7 DHRS7B DHX15 DHX40 DIPK2A DLD DNAAF5 DNAJA1 DNAJA2 DNAJA3 DNAJB1 DNAJB11 DNAJB12 DNAJB2 DNAJB4 DNAJB8 DNAJC10 DNAJC11 DNAJC3 DNAJC7 DNM2 DPM1 DUSP9 DYM ECPAS EEF1A1 EEF1B2 EEF1G EEF2 EIF2B3 EIF2S3B EIF4A1 EIF4A2 EIF4A3 EIF5 EIF6 EMC1 EMD EMILIN3 ENTPD6 ERAL1 ERAP1 ERLEC1 ERLIN1 ERLIN2 ERO1A ERP29 ERP44 ESYT1 ESYT2 EXD2 FAAH FAF2 FAHD1 FAM3A FANCI FAR1 FAR2 FARSA FASTKD4 FASTKD5 FBXO2 FEN1 FHL3 FIGNL1 FKBP10 FKBP8 FKTN FN3K FOXRED2 FRMPD1 FUCA2 GALK1 GALNT12 GALNT7 GANAB GAPDH GATD1 GATD3 GBA1 GBF1 GCAT GCDH GCLM GCN1 GEMIN4 GFM1 GFM2 GFPT1 GGH GGT7 GINM1 GLB1L2 GLMN GLUD1 GMDS GMPS GNAI2 GNAI3 GNB2 GNL3 GNPAT GOLPH3 GPD2 GPX8 GTPBP2 GUF1 GUSB H1-1 H1-2 H2AC12 H4C1 HACD3 HACL2 HADHA HADHB HAT1 HDDC2 HEATR3 HEATR6 HEXA HIC2 HLA-B HLA-DQB1 HM13 HMGCR HNRNPF HNRNPH2 HNRNPK HNRNPM HNRNPU HPF1 HPRT1 HSD17B10 HSD17B12 HSDL2 HSP90AA1 HSP90AB1 HSP90B1 HSPA1B HSPA1L HSPA2 HSPA4 HSPA4L HSPA5 HSPA8 HSPA9 HSPB1 HSPD1 HSPH1 HYOU1 IARS2 ICMT IMMT IMPA2 IMPDH2 IPO4 IPO5 IPO7 IPO8 IPO9 ISYNA1 ITGB1 ITM2C KHSRP KLHL22 KPNA2 KPNB1 LANCL2 LBR LDAH LDHB LGALS3BP LOXL1 LPCAT1 LRP11 LRPPRC LRRC1 LRRC47 LRRC59 LTN1 MAIP1 MANBA MAP2K3 MAPK1 MAT2A MATN2 MAVS MCCC1 MCCC2 MCM3 MCM5 MCM7 MDH2 MEN1 METTL13 MFGE8 MFN1 MICB MIGA1 MLEC MLST8 MMP14 MMS19 MOGS MON2 MRPL37 MSH2 MSH6 MTCH1 MTCH2 MTFR2 MTHFD1 MTHFD1L MTHFD2 MTOR MYL6 MYO19 NAGA NAP1L1 NAXE NCDN NCLN NCSTN NDUFAF4 NDUFS2 NDUFS3 NELFCD NEU1 NGLY1 NHLRC3 NID1 NKIRAS2 NME2 NME3 NOP9 NPEPPS NSUN2 NTPCR NUBP2 NUBPL NUDT1 NUP107 NUP155 NUP160 NUP205 NUP210 NUP43 NUP85 NUP93 NXPH4 OPA1 OS9 OTULIN P3H1 P4HB PAICS PARK7 PC PCBP1 PCBP2 PCCA PCCB PCDHA6 PCDHB11 PCDHB13 PCDHB2 PCDHB3 PCDHB8 PCID2 PCMT1 PCNA PCSK6 PDCD4 PDHA1 PDIA3 PDIA4 PDIA6 PDK1 PDK3 PDS5A PELO PFAS PFKP PFN2 PGAM5 PGM3 PGRMC1 PHB1 PHB2 PHGDH PIGK PIGS PIGX PIP PKM PKMYT1 PLAA PLD6 PLEKHG4 PLOD1 PLOD2 PLOD3 PLS3 POGLUT2 POGLUT3 POLD3 POLDIP2 PPA1 PPM1A PPM1F PPM1G PPP1R15B PPP2CA PPP2R1A PPP2R2A PPP3CB PPP5C PPP6C PPP6R1 PPP6R3 PPT1 PRDX1 PRDX2 PRDX4 PREB PRKAA1 PRKAG1 PRKCI PRKDC PRMT5 PRORP PROS1 PRPS1L1 PRPSAP1 PRSS2 PRSS3 PRUNE1 PSMA4 PSMA7 PSMB2 PSMC1 PSMC2 PSMC3 PSMC4 PSMC6 PSMD14 PSMD2 PSME3 PTDSS1 PTK7 PTPMT1 PTPN1 PTRH2 PTX3 PYCR2 PYCR3 QSOX2 QTRT2 RAB18 RAB29 RAB34 RAB36 RAB5B RAB5C RABGGTA RACK1 RAF1 RANBP6 RAP1A RARS2 RCE1 RCN1 RCN2 RDH14 RETREG3 RFC3 RFC4 RFC5 RGP1 RHOT1 RHOT2 RIMOC1 RMDN3 RNASEL RNGTT RNH1 RO60 RPL11 RPL12 RPL14 RPL23 RPL23A RPL24 RPL27A RPL31 RPL38 RPL6 RPL8 RPLP0 RPN1 RPN2 RPP30 RPS14 RPS15A RPS16 RPS17 RPS18 RPS2 RPS20 RPS23 RPS24 RPS25 RPS26 RPS27 RPS28 RPS3 RPS3A RPS4X RPS8 RUVBL1 RUVBL2 SAAL1 SAE1 SAMHD1 SCPEP1 SCRIB SDF2L1 SDHB SEC22B SEC61A1 SEC63 SEL1L SELENOF SERAC1 SERBP1 SERPINB6 SERPINH1 SF3B6 SKIC2 SKIC3 SKP1 SLC16A1 SLC1A3 SLC1A5 SLC25A1 SLC25A11 SLC25A12 SLC25A13 SLC25A22 SLC25A3 SLC25A33 SLC25A4 SLC25A40 SLC25A5 SLC25A6 SLC27A4 SLC3A2 SLC7A1 SLC7A5 SLFN11 SMAD9 SMC1A SMUG1 SNRPB SNX5 SPNS1 SPTLC1 SPTLC2 SQSTM1 SRM SRPRA SRPRB SSR1 SSR4 STARD3NL STAT1 STIP1 STOML2 STT3A STT3B STUB1 STX17 SUCLA2 SUMF2 SURF4 TARDBP TBC1D15 TBC1D9B TBCD TBR1 TCP1 TDRKH TECR TELO2 TFRC THADA THTPA TIMM23 TIMM50 TM9SF2 TM9SF3 TMED9 TMEM106B TMEM106C TMEM109 TMEM11 TMEM165 TMEM259 TMEM33 TMEM43 TMPO TMX1 TMX3 TNPO1 TNPO3 TOMM70 TRABD TRABD2A TRAP1 TRIM32 TRIP13 TRPC4 TTC17 TTC27 TTI1 TTYH3 TUBA1B TUBA1C TUBA3C TUBA4A TUBAL3 TUBB TUBB2A TUBB2B TUBB3 TUBB4A TUBB4B TUBB6 TUFM TXN TXNDC16 UBA1 UBA52 UBAC1 UBE2J1 UCK2 UGDH UGGT1 UGGT2 UMPS UNC45A UQCRC2 USP11 USP30 USP5 USP9X VAPB VCP VDAC2 VDAC3 VEZT VIM VPS16 VPS18 VPS4B VPS51 VTN XPO1 XPO5 XPO7 XPOT YME1L1 YTHDF2 YWHAE YWHAQ YWHAZ ZNG1A
Column: mmc1.xlsx-PLD6_Experiment_1-Gene_Symbol
Caption: Supplemental Table S1Complete peptide identification list for human PLDs and PA-based MS experiments

Genes (703): AAAS AAR2 AARS2 ABCD3 ABCE1 ABCF3 ABHD12 ACAA1 ACACA ACAD9 ACAT1 ACBD3 ACOT8 ACOT9 ACP1 ACSL1 ACSL3 ACSL5 ACTA2 ACTG1 ACTR1A ACTR2 AFG3L2 AGK AGPAT2 AGPS AHSA1 AIFM1 AIP AK6 ALDH18A1 ALDH1B1 ALDH1L2 ALDH2 ALDH3A2 ALDOA ALG1 ANXA2 AP1B1 APOD ARAF ARCN1 ARF4 ARL1 ARL10 ARMC6 ARMCX3 ARSA ASB3 ASNS ASPH ATAD1 ATAD3A ATP13A1 ATP1A1 ATP2A1 ATP2A2 ATP2B4 ATP2C1 ATP5F1A ATP5F1B ATP5F1C ATP6V1A ATP6V1H ATXN10 AUP1 B3GAT3 B4GAT1 BABAM2 BAG3 BAG5 BLMH BMP7 BOLA2 BRAT1 BRI3BP BSG BZW2 C1QBP C6orf120 C8orf82 CACYBP CALR CAND1 CAND2 CANX CAPN1 CAPZA1 CAPZA2 CAPZB CCDC47 CCS CCT2 CCT3 CCT4 CCT5 CCT6A CCT7 CCT8 CDC45 CDIPT CDK4 CDKAL1 CDSN CFL1 CHCHD3 CHP1 CHPF CHPF2 CIP2A CKAP4 CLGN CLIP1 CLN6 CLPTM1L CLPX CLSTN3 CLU CNDP2 CNIH4 CNOT8 CNP COCH COMT COPA COPB1 COPB2 COPG1 COQ8A COXFA4 CPNE3 CPSF3 CPT1A CPVL CSE1L CSGALNACT2 CTNND1 CTPS1 CYB5D2 CYRIB DARS2 DCAF15 DCAF7 DCTN2 DDB1 DDOST DDX17 DDX39A DDX3X DDX5 DGKE DHCR24 DHCR7 DHRS7B DHX15 DHX40 DIPK2A DIS3 DLD DNAAF5 DNAJA1 DNAJA2 DNAJA3 DNAJB11 DNAJB12 DNAJB6 DNAJC10 DNAJC11 DNAJC7 DPM1 DSTN DYM ECPAS EEF1A1 EEF1B2 EEF1G EEF2 EIF2B3 EIF2S3B EIF4A1 EIF4A2 EIF4A3 EIF5 EIF6 ELAC2 EMC1 EMD ENO1 ENTPD6 EPDR1 ERAL1 ERAP1 ERLEC1 ERLIN1 ERLIN2 ERO1A ERP29 ESYT1 ESYT2 ETFB EXD2 EXT2 FAF2 FAHD1 FAM3A FANCI FAR1 FAR2 FARSA FASTKD1 FASTKD2 FASTKD4 FASTKD5 FBXL12 FDFT1 FECH FEN1 FHL3 FIGNL1 FKBP8 FOXRED2 FUCA2 FXR1 GALK1 GANAB GAPDH GART GATD1 GATD3 GBA1 GCAT GCDH GCLM GCN1 GEMIN4 GFM1 GFM2 GFPT1 GGT7 GINM1 GLMN GLT8D1 GLUD1 GMDS GNAI3 GNPAT GPC6 GPD2 GPX8 GTPBP2 GUSB H1-1 H1-2 H4C1 HACD3 HACL2 HADHA HADHB HAT1 HAX1 HDDC2 HDHD5 HEATR3 HIC2 HLA-B HLA-DQB1 HM13 HNRNPF HNRNPH1 HNRNPH2 HNRNPK HNRNPM HNRNPU HPF1 HPRT1 HSD17B10 HSD17B12 HSP90AA1 HSP90AB1 HSP90B1 HSPA1B HSPA1L HSPA2 HSPA4L HSPA5 HSPA8 HSPA9 HSPB1 HSPBP1 HSPD1 HSPH1 HYOU1 ICMT IDI1 IFRD1 ILF2 IMMT IMPA1 IMPA2 IMPDH2 IPO4 IPO5 IPO7 IPO8 IPO9 IRAK1 ITGAV ITGB1 ITM2C KPNA2 KPNB1 LAGE3 LANCL2 LARP4 LDAH LDHA LDHB LGALS3BP LGMN LOXL4 LPCAT1 LPIN3 LRP11 LRPPRC LRRC1 LRRC47 LRRC59 LSM12 LYZ MAIP1 MANBA MAP2K3 MAPK1 MAT2A MAVS MCCC1 MCCC2 MCM3 MCM5 MCM7 MDH2 MEN1 METTL13 MFN1 MICB MIGA1 MLEC MLST8 MMP14 MMS19 MOGS MSH2 MSH6 MTCH2 MTFR2 MTHFD1 MTHFD1L MTHFD2 MYL6 NAP1L1 NARS1 NAXE NCDN NCLN NDUFS2 NDUFS3 NELFCD NEU1 NKIRAS2 NME3 NOP9 NPEPPS NSUN2 NTPCR NUBPL NUP133 NUP155 NUP160 NUP43 NUP85 NUP93 NXPH4 OAT OPA1 ORC4 OS9 OSBPL8 OTUB1 OTULIN P4HB PARK7 PC PCBP1 PCBP2 PCCB PCDH7 PCDHB13 PCDHB2 PCDHB8 PCMT1 PCNA PCSK6 PDHB PDIA3 PDIA4 PDIA6 PDK1 PDK3 PDS5A PELO PEX19 PFAS PFKP PFN2 PGAM5 PGM3 PGRMC1 PGRMC2 PHB1 PHB2 PHGDH PIGK PIGX PIP PKM PLD3 PLD6 PLOD1 PLOD2 POLD3 POLDIP2 PON2 PPIB PPM1A PPM1F PPM1G PPP2CA PPP2R1A PPP2R2A PPP3CB PPP3CC PPP6C PPP6R1 PPP6R3 PRDX1 PRDX2 PRDX3 PRDX4 PREB PRKAA1 PRKCI PRKDC PRMT1 PRMT5 PRMT9 PRORP PRPS1L1 PRPSAP1 PRSS2 PRSS3 PRUNE1 PSMA4 PSMA6 PSMA7 PSMB2 PSMB6 PSMC1 PSMC2 PSMC3 PSMC6 PSMD2 PSMD3 PTDSS1 PTK7 PTPMT1 PTPN1 PTPRF PTRH2 PTX3 PYCR1 PYCR3 QTRT2 RAB1A RAB29 RAB34 RAB5B RAB5C RABGGTA RACK1 RAD51C RAF1 RAN RAP1A RARS1 RARS2 RBBP4 RCE1 RCN1 RCN2 RDH10 RETREG3 RETSAT RFC3 RFC4 RFC5 RGP1 RHOT1 RHOT2 RIMOC1 RMDN3 RNH1 RO60 RPL10A RPL11 RPL12 RPL14 RPL17 RPL23 RPL23A RPL24 RPL27 RPL27A RPL30 RPL31 RPL38 RPL6 RPL7 RPLP0 RPN1 RPN2 RPP30 RPS10 RPS11 RPS13 RPS14 RPS15A RPS16 RPS17 RPS18 RPS2 RPS20 RPS23 RPS25 RPS26 RPS27 RPS27L RPS3 RPS4X RPS7 RPS8 RPSA RUVBL1 RUVBL2 SAAL1 SAE1 SAMHD1 SCPEP1 SDF2 SDF2L1 SDHB SEC22B SEC61A1 SEC63 SEL1L SELENOF SERBP1 SERPINB6 SERPINH1 SGSH SKIC3 SKP1 SLC16A1 SLC1A3 SLC1A5 SLC25A1 SLC25A10 SLC25A11 SLC25A12 SLC25A13 SLC25A19 SLC25A22 SLC25A3 SLC25A33 SLC25A4 SLC25A40 SLC25A5 SLC25A6 SLC27A4 SLC33A1 SLC3A2 SLC7A5 SMAD9 SMC1A SMC2 SMC3 SNRPB SNRPF SNX4 SNX5 SPNS1 SPTLC1 SPTLC2 SQSTM1 SRM SRPRA SRPRB SSR1 SSR4 STAT1 STOML2 STRAP STT3A STUB1 STX17 SUCLA2 SURF4 SYNCRIP TARDBP TARS2 TBC1D15 TBCB TBCD TBR1 TCP1 TDRKH TECR TELO2 TFRC THTPA TIMM23 TIMM50 TM7SF2 TM9SF2 TMEM106B TMEM106C TMEM109 TMEM11 TMEM165 TMEM33 TMPO TMX1 TMX3 TNPO1 TOMM70 TOR1A TOR1AIP2 TOR3A TPI1 TRABD TRAP1 TRIM32 TRIM72 TRIP13 TRMT11 TTC13 TTC27 TTC38 TUBA1B TUBA1C TUBA3C TUBA4A TUBAL3 TUBB TUBB2A TUBB2B TUBB3 TUBB4A TUBB4B TUBB6 TUFM TXN TXNDC16 UBA1 UBA52 UBAC1 UBE2Q2 UBE4B UCK2 UGDH UGGT1 UMPS UNC45A UQCRC2 USP11 USP30 VAPB VCP VDAC1 VDAC2 VDAC3 VPS16 VTN XPO1 XPO5 XPO7 XPOT YME1L1 YTHDF2 YWHAE YWHAQ YWHAZ ZNF432 ZNG1A
Column: mmc1.xlsx-PLD6_Experiment_2-Gene_Symbol
Caption: Supplemental Table S1Complete peptide identification list for human PLDs and PA-based MS experiments

Genes (214): ACACA ACACB ACTA2 ACTG1 AGPS ALPI ANXA2 ATP5F1A BANF1 BLTP3B CAPRIN1 CEACAM7 CEP290 CFL1 CKAP4 CLTC CPTP DARS1 DDX17 DDX21 DDX3X DDX3Y DDX5 DES DHX9 DIRAS2 DLAT ECH1 EEF1A1 EEF1E1 EEF1G EIF4A2 EIF4A3 ELAVL1 EMD ENO1 EPRS1 ETFA ETV6 FAHD2A FAHD2B FARSA FLNA FLNB GAPDH GCC1 GDAP2 GSTK1 GSTP1 GSTZ1 H1-1 H1-2 H2AC12 H2AC6 H2AZ2 H2BC3 H2BC9 H3C15 H4C1 HNRNPA1 HNRNPA2B1 HNRNPA3 HNRNPC HNRNPCL2 HNRNPF HNRNPH2 HNRNPK HNRNPL HNRNPM HNRNPU HSD17B4 HSDL2 HSP90AB1 HSPA1B HSPA1L HSPA2 HSPA5 HSPA8 HSPA9 HSPD1 IARS1 ILF2 INA KHDRBS1 KPNA2 LMNA LMNB1 LONP2 MACROH2A1 MCCC1 MCCC2 MCM5 MOSPD2 MYH10 MYH9 MYL12A MYL6 NCAM1 NOP56 NPM1 NSUN2 NUCLEOLIN OPA3 PABPC1 PABPC4 PC PCCA PCMT1 PGAM5 PHB1 PKM PKP2 PLEC POLDIP3 PRDX1 PRDX2 PRDX4 PRPF19 PRPH PRSS3 PTBP1 RARS1 RBM14 RBMX RPL10A RPL11 RPL12 RPL13 RPL14 RPL15 RPL17 RPL18 RPL19 RPL22 RPL23 RPL23A RPL24 RPL26L1 RPL27 RPL27A RPL29 RPL3 RPL31 RPL34 RPL35 RPL35A RPL37A RPL38 RPL4 RPL6 RPL7 RPL7A RPL8 RPLP0 RPLP2 RPS10 RPS11 RPS13 RPS14 RPS15A RPS16 RPS17 RPS18 RPS19 RPS2 RPS20 RPS23 RPS24 RPS25 RPS26 RPS27 RPS29 RPS3 RPS3A RPS4X RPS4Y1 RPS5 RPS6 RPS8 RPS9 RPSA RRBP1 RUVBL1 RUVBL2 SAFB SEMG1 SERBP1 SERPINH1 SKP1 SLC25A1 SLC25A5 SLC25A6 SNRPD3 SPHK1 SRSF7 SSBP1 SSRP1 STON2 SUPT16H TMEM33 TMPO TRIM59 TRMT112 TSLIG3B TUBA1C TUBB TUBB2B TUBB4B TUFM TXN UBA52 VAPB VIM YBX1
Column: mmc1.xlsx-PA_Experiment_1-Gene_Symbol
Caption: Supplemental Table S1Complete peptide identification list for human PLDs and PA-based MS experiments

Genes (243): ACACA ACACB ACOT9 ACOX1 ACP1 ACTA2 ACTG1 AGPS AIMP1 ALDH5A1 ALPI ANXA2 ATAD3A ATP5F1A BANF1 CAPRIN1 CAPZA1 CBX3 CFL1 CKAP4 CLPX CLTC CPTP DARS1 DDX1 DDX17 DDX21 DDX39A DDX3X DDX3Y DDX5 DES DHRS4 DIRAS2 DLST ECH1 EEF1A1 EEF1E1 EEF1G EIF4A2 EIF4A3 ELAVL1 EMD ENAH EPRS1 ETFA ETV6 EWSR1 FAHD2A FAHD2B FAU FLNA G3BP1 G3BP2 GAPDH GBA2 GDAP2 GLS GSTK1 GSTP1 GSTZ1 H1-2 H2AC12 H2AC18 H2AZ2 H2BC3 H2BC9 H3C15 H4C1 HNRNPA1 HNRNPA1L2 HNRNPA2B1 HNRNPA3 HNRNPC HNRNPCL2 HNRNPF HNRNPH1 HNRNPH2 HNRNPK HNRNPL HNRNPM HNRNPR HNRNPU HSD17B4 HSDL2 HSP90AB1 HSPA1B HSPA1L HSPA2 HSPA5 HSPA8 HSPA9 HSPD1 IARS1 IGF2BP1 IGF2BP3 ILF2 IMMT KHDRBS1 KPNA2 LONP2 LYZ MACROH2A1 MCCC1 MCCC2 MCM5 MLF2 MOSPD2 MRPL4 MYL12A MYL6 NOP2 NOP56 NPM1 NSUN2 NUCLEOLIN NUDT19 NXN PABPC1 PARK7 PARP1 PC PCCA PCMT1 PDHB PGAM5 PHB1 PHB2 PKM PKP2 PLEC POLDIP3 PRDX1 PRDX2 PRDX4 PRPF19 PRPH PRSS3 PTBP1 PTGR3 PTPMT1 RACK1 RARS1 RBM14 RBM26 RBM8A RBMX RNMT RPL10A RPL10L RPL11 RPL12 RPL13 RPL14 RPL17 RPL18 RPL19 RPL21 RPL22 RPL23 RPL23A RPL24 RPL26L1 RPL27 RPL27A RPL3 RPL30 RPL31 RPL35A RPL37A RPL38 RPL4 RPL5 RPL7 RPL7A RPL8 RPL9 RPLP0 RPLP2 RPS10 RPS13 RPS14 RPS15A RPS16 RPS17 RPS18 RPS19 RPS2 RPS20 RPS23 RPS24 RPS25 RPS27 RPS29 RPS3 RPS3A RPS4X RPS4Y1 RPS5 RPS6 RPS8 RPSA RRP7A RTCB RTRAF RUVBL1 RUVBL2 SERBP1 SERPINH1 SLC25A1 SLC25A5 SLC25A6 SNRPA1 SNRPD3 SNU13 SPHK1 SRSF10 SRSF3 SRSF7 SSBP1 SSRP1 STAT3 STON2 SUPT16H TMPO TRA2B TRIM59 TRMT112 TSLIG3B TUBA1C TUBB TUBB2B TUBB4B TUFM TXN TYSND1 UBA52 VAPA VAPB VIM XRCC6 YBX1 YBX3
Column: mmc1.xlsx-PA_Experiment_2-Gene_Symbol
Caption: Supplemental Table S1Complete peptide identification list for human PLDs and PA-based MS experiments

Genes (167): ACACA ACTA2 ACTG1 AIMP1 ALDH5A1 ALPI ANXA2 ATP5F1A AZGP1 BANF1 BLMH CAPRIN1 CDSN CEP290 CLTC CPOX DARS1 DDX17 DDX21 DDX3X DDX3Y DDX5 DES DHX15 DIRAS2 EEF1A1 EEF1E1 EIF4A2 EIF4A3 ELAVL1 ELFN2 EMD ENO1 ETFA FAHD2A GAPDH GGCT GSTP1 GSTZ1 H1-2 H2AC12 H2AC6 H2AZ2 H2BC3 H2BC9 H3C15 H4C1 HNRNPA1 HNRNPA2B1 HNRNPA3 HNRNPC HNRNPCL2 HNRNPD HNRNPF HNRNPH2 HNRNPK HNRNPM HNRNPU HSP90AA1 HSP90AB1 HSPA1B HSPA1L HSPA5 HSPA8 HSPA9 HSPD1 IARS1 ILF2 INA LMNA LUC7L2 LYZ MATR3 MCCC1 MCCC2 MYH10 MYH9 MYL12A MYL6 NCAM1 NOP56 NPM1 NUCLEOLIN OTULINL PABPC1 PHB1 PHB2 PLEC PRDX1 PRPH PRSS3 PTBP1 RACK1 RBM39 RBMX RNPS1 RPL10A RPL11 RPL12 RPL13 RPL14 RPL15 RPL17 RPL18 RPL19 RPL22 RPL23 RPL23A RPL24 RPL26L1 RPL27 RPL27A RPL29 RPL3 RPL30 RPL31 RPL35 RPL35A RPL37A RPL6 RPL7 RPL7A RPL8 RPLP0 RPLP1 RPLP2 RPS10 RPS11 RPS13 RPS14 RPS15A RPS16 RPS18 RPS19 RPS2 RPS20 RPS24 RPS25 RPS26 RPS27 RPS28 RPS3 RPS3A RPS4X RPS4Y1 RPS6 RPS8 RPS9 SERBP1 SLC25A6 SNRPA1 SNU13 SRSF7 SSBP1 SSRP1 SUPT16H TGIF1 TMPO TUBA1C TUBB2B TUBB4B TXN UBA52 VIM VPS36 YBX1 YBX3
Column: mmc1.xlsx-Control_Beads_1-Gene_Symbol
Caption: Supplemental Table S1Complete peptide identification list for human PLDs and PA-based MS experiments

Genes (235): ACACA ACTA2 ACTG1 ACTR1A ADAR AIMP1 AIMP2 ALPI ANXA2 ATP5F1A ATP5F1B CAPRIN1 CAPZA1 CCT2 CCT6A CCT7 CDSN CEP290 CFL1 CKAP4 CLPX CLTC DARS1 DDX17 DDX21 DDX3X DDX3Y DDX5 DDX6 DES DHX15 DIRAS2 DLAT DLST DRG1 DYNC1I2 ECHS1 EEF1A1 EEF1B2 EEF1D EEF1E1 EEF1G EEF2 EIF2S1 EIF3C EIF3H EIF3L EIF4A3 EIF6 ELAVL1 ENO1 EPRS1 ERLIN1 ETFA FABP5 FAHD2A FARSA GAPDH GLS GNL3 GRSF1 GSTP1 GSTZ1 H1-2 H2AC12 H2AC6 H2BC3 H3C15 H4C1 HBE1 HNRNPA1 HNRNPA2B1 HNRNPA3 HNRNPC HNRNPCL2 HNRNPF HNRNPH1 HNRNPH2 HNRNPK HNRNPM HNRNPR HNRNPU HSP90AA1 HSP90AB1 HSPA1B HSPA1L HSPA2 HSPA5 HSPA8 HSPA9 HSPD1 IARS1 IGF2BP1 IGF2BP3 ILF2 ILF3 IMMT INA ISOC2 KARS1 KATNA1 KHDRBS1 KHSRP KPNA2 KPNB1 LRRC4B LRRC59 LUC7L2 MATR3 MCCC1 MCCC2 MRPL11 MRPS26 MYL12A MYL6 NACA NCAM1 NOP56 NPM1 NSUN2 NTPCR NUCLEOLIN PABPC1 PABPC4 PC PCMT1 PGAM5 PHB1 PHB2 PIP PKM PLEC PRDX1 PRDX2 PRDX4 PRDX6 PRPF19 PRPH PRSS3 PSMA7 PSMB6 PSMC2 PSMD3 PTBP1 PUF60 RARS1 RBM14 RBM39 RBMX RFC3 RPL10A RPL11 RPL12 RPL13 RPL14 RPL15 RPL17 RPL18 RPL19 RPL21 RPL22 RPL23 RPL23A RPL24 RPL26L1 RPL27 RPL27A RPL28 RPL29 RPL3 RPL30 RPL31 RPL35A RPL37A RPL38 RPL4 RPL5 RPL6 RPL7 RPL7A RPL8 RPL9 RPLP0 RPLP1 RPLP2 RPS10 RPS13 RPS14 RPS15A RPS16 RPS17 RPS18 RPS2 RPS20 RPS23 RPS24 RPS25 RPS26 RPS27 RPS29 RPS3 RPS3A RPS4X RPS4Y1 RPS6 RPS8 RPS9 RPSA SERBP1 SERPINH1 SF3B3 SLC25A5 SLC25A6 SMC4 SNRPA1 SNRPD3 SNU13 SSBP1 SUB1 THRAP3 TMPO TRIM28 TUBA1C TUBB TUBB2B TUBB4B TXN UBA3 UBA52 VIM XRCC5 XRCC6 YBX1 YBX3 YWHAQ
Column: mmc1.xlsx-Control_Beads_2-Gene_Symbol
Caption: Supplemental Table S1Complete peptide identification list for human PLDs and PA-based MS experiments

Genes (296): AAAS ABHD12 ACACB ACOT9 ACSL1 ACTR2 ADAM15 AGPAT1 AGPS ALG5 ANKMY2 AP3B1 AP3B2 AP3M1 ARHGAP22 ARL10 ARMC6 ARSA ATAD1 ATP12A ATP2B4 ATP2C1 ATP5PO ATP6AP1 ATP6V1H B3GALNT2 B3GAT3 B4GALT1 B4GAT1 BAG3 BAG4 BAG5 BAG6 BCAP31 CANX CD109 CDC50A CERS1 CFAP20 CHID1 CHPF CHPF2 CLCC1 CLGN CNDP2 CNPY3 COL14A1 COQ8A COX15 CPSF3 CPT1A CPTP CTPS1 CYB5D2 CYRIB DCAF1 DDI2 DDX39A DIPK2A DNAAF5 DNAJA2 DNAJB1 DNAJB14 DNAJB4 DNAJC11 DNAJC3 DNAJC7 DOLPP1 DYM ECH1 ECPAS EDEM3 EGFL7 EIF2B3 EIF4A2 EMC1 ENTPD6 ERAL1 ERAP1 ERLEC1 ERMP1 ERP29 ESYT1 ETV6 EXD2 EXT2 EXTL3 FADS1 FAM3A FBXO6 FDFT1 FKBP10 FLNA FUCA2 FZD8 GANAB GBA1 GCN1 GDAP2 GFM1 GFM2 GFPT1 GJA1 GLB1L2 GNAI3 GNPAT GP1BB GPD2 GPHRB GSTK1 GTPBP2 H2AC12 HACD3 HERC4 HM13 HNRNPH2 HSD17B4 HSDL2 HSP90B1 HSPA13 HSPA1B HSPA2 HSPA5 HYOU1 IMPA2 ISYNA1 ITGAV ITGB1 ITM2C KIFBP LBR LEMD2 LEMD3 LGALS3BP LMAN1 LMBRD2 LONP2 LPGAT1 LRP11 LRRC1 MACROH2A1 MAGT1 MAIP1 MAN1B1 MANBA MANEA MCM5 MCMBP MICB MLEC MOGS MON2 MOSPD2 MPDU1 NAXE NCLN NCSTN NEMP1 NME3 NOMO3 NPEPPS NPTX1 NUP160 NUP210 NUP43 NUP85 NXPH4 OPA1 OS9 P4HB PCCA PCCB PCSK6 PDIA3 PDIA4 PDIA6 PDS5A PFAS PFKP PGM3 PGS1 PHB1 PHB2 PIGK PIGS PIH1D1 PJA2 PKM PKP2 PLD4 PLOD1 PNPLA6 PNPLA7 POLDIP3 PPIB PPM1G PPP5C PPP6R1 PPT1 PRDX4 PRKCSH PRPSAP1 PRUNE1 PSMB2 PSME2 PTK7 QSOX2 RAB14 RAB34 RAB5C RACK1 RGP1 RO60 RPAP3 RPN2 RPS5 RSPRY1 RTN4 RUVBL1 SBSN SCAMP2 SCAMP3 SCPEP1 SDF2 SDF2L1 SEC22B SEC63 SEL1L SELENOF SELENON SERPINH1 SIRT1 SKIC3 SLC1A3 SLC25A1 SLC33A1 SLC38A7 SLC3A2 SLC75A1 SLC7A5 SLFN11 SLITRK5 SPAG1 SPHK1 SPNS1 SRPRA ST13 STIM1 STT3A STT3B STUB1 SUMF2 SUN2 SURF4 TDRKH TELO2 TFRC TGFBR1 THTPA TM7SF2 TM9SF1 TM9SF2 TM9SF3 TMED1 TMEM11 TMTC3 TMX3 TOMM34 TOMM70 TRABD TRIM32 TRIM59 TTC1 TTC13 TUBA1C TUBA3C TUBB2B TUBB4B TUFM TXNDC16 UBXN8 UCK2 UGDH UGGT1 UNC45A URI1 USP30 VBP1 VCP VIM XPO7 XXYLT1 ZC3H18 ZDHHC13 ZNG1A ZSWIM8
Column: mmc3.xlsx-Complete_HCIPs_list-Gene_Symbol
Caption: Supplemental Table S3Complete HCIP list for human PLDs and PA-based MS experiments

Paper: PMC8864472 (part 3 of 3)
